Paper: PMC3766266 (part 90 of 105)
Gene lists read by software from the paper's tables and supplementary files (Rummagene). Names were converted to human gene symbols, whatever the organism studied; row order is not kept.

Column: 1476-4598-12-70-S6.xlsx-c2_all_v3_1_symbols_7ARACNE_FAe-Unnamed_453
Genes (170): ACOT2, ADAMTS1, AK9, AKR1C3, ALKBH8, AMIGO2, ARHGAP32, ARHGEF26, ARL6IP6, ASAP1, ATP6V1C1, ATP8B1, BBS9, BCL2L2, BCO2, BEX3, BID, BMPR1B, BTF3, BZW1, CA2, CABIN1, CAMK1, CASP8AP2, CBX2, CCL2, CCN2, CCSAP, CD9, CDK2AP2, CEP350, CGRRF1, CHEK1, CIDEB, COL6A1, COX6A1, CYP7B1, DCAF1, DDX42, DEFB105B, DHRS7, DOLK, DYNLL1, E2F2, EGR2, ENPEP, EPB42, ERBB2, ERLIN1, ETS2, FBP2, FIBCD1, FKBP5, FRMD4B, FRZB, GABARAPL1, GALC, GAN, GEMIN7, GPALPP1, GPR12, GRAMD4, GRK5, H4C13, HNRNPA3, HOXB9, HSP90AA1, HSP90AB1, IER5, IFRD1, IL4I1, IMPA2, ITPRID2, KDM6B, KLF5, KLHL24, KLHL36, KRCC1, KRT6A, LBX2, LGALS2, LY6E, LYPD3, MAOA, MAP4K5, MAPK11, MX2, MYO10, MYOCD, NAA15, NAV1, NCOA3, NCOR2, NEDD4, NEK4, NFYB, NUP98, OR4D9, OR51Q1, PBOV1, PDE4B, PDXK, PER3, PGAP1, PGD, PHKG2, PIK3IP1, PINK1, PLOD2, PLS1, PNP, POLE3, POLR1D, PRKAR2B, PRPS1L1, PTP4A1, PTPRJ, RABEPK, RAD54B, RAN, RARRES2, RB1CC1, RIT1, RIT2, RPS14, RPS6KB2, RRAS2, RTF2, SCNM1, SEC61G, SEC62, SEPTIN7, SETD7, SFRP1, SKA3, SLBP, SLC13A3, SLC25A44, SLC32A1, SLC38A1, SLC41A2, SLC44A5, SLIT1, SMARCA2, SOCS5, SPG21, SPINK1, SUN3, SUPT16H, TANGO2, TBX2, TCF12, TCF20, TET2, TEX2, TM2D3, TMEM183A, TOR2A, TRMT10B, TRPC5, TUBE1, UBE2C, WNT6, ZBED1, ZBED5, ZC3HAV1L, ZFC3H1, ZNF207, ZNF444, ZNF627

Column: 1476-4598-12-70-S6.xlsx-c2_all_v3_1_symbols_7ARACNE_FAe-Unnamed_454
Genes (166): AMD1, ANXA3, AP2B1, APBB2, AREG, ARHGAP29, ATAD2, BCL7A, BEX4, BMI1, BORCS7, CACYBP, CARS1, CBLC, CCDC59, CCDC63, CD207, CD24, CDC42EP2, CEP19, CHD2, CMC2, CNBD2, COL6A2, COPS8, CORO1A, CRACD, CREBL2, CSDC2, CTLA4, CTSE, CWC25, CYP2E1, DCHS1, DCLRE1C, DHX57, DMD, DNAJC11, DNASE1, DOCK10, DTX3, DYNLL1, EDEM3, EDRF1, EIF2AK2, ENPP4, EPAS1, EPRS1, FAM241B, FASTK, FCHO1, FDXR, FKBP2, GCH1, GDA, GNE, HDIP1, HERPUD1, HLTF, HNRNPF, HNRNPR, HOXA5, HSPA1A, IK, IL4R, IL7R, ITPRIP, KIF15, KIF3B, KLF4, KLF6, KPNB1, LAMB3, LAMC2, LILRA4, LTF, MACO1, MAP1B, MAP3K13, MARCO, MECOM, MED23, MICOS10, MIX23, MPDZ, MRPL38, MYBL1, MYNN, NAB2, NCK2, NDUFAF4, NFAM1, NFE2L1, NQO1, NT5C1A, OASL, OGT, OPTN, OR10V1, OR51I1, OSBPL3, PAK2, PARP12, PCNX3, PDE4A, PDGFRA, PIDD1, POLD2, POLR3E, PPIC, PRKCA, PSAT1, PSMA7, PSMB8, PTP4A1, PTPRN2, PUM3, RACGAP1, RAD54L, RANBP9, RB1CC1, RBFOX2, RGS17, RGS5, RNASET2, RNF32, RNPC3, RPL6, SCG3, SGIP1, SGPP1, SKAP2, SKP2, SLC48A1, SLITRK1, SMARCD1, SMOX, SOD2, SP4, SSRP1, STT3B, SULT4A1, TAF9, TAGLN2, TIA1, TIMM22, TMEM97, TPCN1, TPM4, TPST1, TRIM11, TRMT2A, TRO, TROAP, TSLP, TUBA1A, TXN2, USP9X, VAV3, VOPP1, WDTC1, WWTR1, ZFP36L2, ZKSCAN5, ZMYND8, ZSWIM5

Column: 1476-4598-12-70-S6.xlsx-c2_all_v3_1_symbols_7ARACNE_FAe-Unnamed_455
Genes (172): ABCC8, ADAMTS6, ADM, ALDH1L1, ALG3, ANKMY2, AOX1, AP1M2, AP5M1, APOA5, ARFGAP3, ARL10, ASB2, ASH2L, ASNS, ASPH, AURKB, BAG3, BRD4, BRIX1, CASKIN2, CASP3, CCNI, CDIP1, CEACAM1, CEPT1, CERK, CPEB3, CREG1, CSNK1D, CTTN, CXCL9, CXCR4, DIP2C, DNAJC3, DPH5, DTNA, EGFR, EIF3E, EIF3M, EIF4A2, ELOC, ELOVL5, ELP3, EMG1, EPO, EPPIN, FABP7, FADS3, FAM181B, FAS, FCGRT, FGA, FLOT1, GADD45B, GALNT6, GAS2L3, GGCT, GGNBP2, GINS1, GLA, GNG8, GOSR2, GRPEL1, GSTA4, GTSE1, H2BC5, H6PD, HDGFL3, HIC1, HNRNPAB, HPD, HSPA4L, HSPB2, ITGAV, ITIH5, KCNC2, KIF18A, KIF3A, KITLG, KLF13, KRTAP19-3, LDHA, LDLRAD4, LHFPL2, LIPA, LOXL2, LRRN3, LSM7, LTB, LZTS2, MAGEF1, MBNL1, MDM2, MED17, MIF, MORC3, MUC1, MYO1D, NBN, NFE2, NRBF2, NUP214, OR51I2, OR6X1, PAK1, PATJ, PCK1, PCNP, PCNX4, PDGFRA, PEG10, PIGK, POLD4, PPM1B, PPP2CB, PSD3, PSMB8, QDPR, RAB11A, RAD50, RAD54L, RAPGEF2, RBM34, RBPMS, RFWD3, RGS1, RIPK3, S1PR3, SALL3, SDAD1, SERPINB3, SKIC2, SLC25A12, SLC25A37, SLC35F2, SLC4A7, SLC68A1, SNRPF, SOX13, SPAG6, SRP14, SRSF2, SSX2IP, TAF3, TARBP1, TCAF1, TDG, TENT4A, THBS1, TINF2, TMED10, TMED7, TMEM140, TNFSF14, TP53INP1, TSPAN6, TUBB3, TWIST1, UNC119B, USP1, USP4, USP42, VGLL4, VPS35, VSX2, WDFY4, ZMYND11, ZNF362, ZNF644, ZNF787, ZNF839

Column: 1476-4598-12-70-S6.xlsx-c2_all_v3_1_symbols_7ARACNE_FAe-Unnamed_456
Genes (171): ABCE1, ABI2, ACAD9, AGXT2, AKR1B1, AKT2, ALB, ANKH, ANP32E, ANTXR1, ARID3A, ASIC1, ASL, B2M, BECN1, BICRAL, BOLA2, BRCA2, C1QTNF1, C1orf54, CACNA1D, CANX, CCNQ, CD36, CD37, CD63, CDH7, CDKN1C, CHD7, CHRNA4, COL4A1, CPXM2, CXCL3, CYBA, CYP17A1, DGLUCY, DHCR7, DHX29, DLST, ELAVL1, EMC4, EVL, FARS2, FBXL18, FBXL3, FGFBP1, GABPB1, GATM, GCLM, GDPD1, GLOD4, GNA15, GNS, GOT1, GPR157, GPR19, GSTT1, HBD, HECTD2, HECTD4, HEXB, HIPK2, HNRNPA2B1, HNRNPR, HYAL2, IER5, IFNG, IRF2BPL, ITFG2, ITGAV, ITPR1, JARID2, KANK3, KERA, KRTAP5-9, LAMA2, LIN9, LLGL2, LY6E, LZTR1, MAFG, MAP1A, MAPK1, MED26, MPP1, MTA3, NADK, NCBP1, NEDD4L, NIN, NLRX1, NOL7, NR2C2AP, NSD2, NUP35, OAT, OR52D1, OR6M1, PAK2, PAX6, PDGFC, PELI1, PELP1, PEX14, PHLDB1, PICALM, PIGO, PLEKHF2, POC1B, POLR3C, POU5F1, PPAT, PRDX5, PRKAG2, PSEN1, PTBP1, PTMA, QDPR, RAB34, RAB37, RAI14, REPS2, RGS3, RNF40, ROCK2, RRP36, RUNX3, S100A3, SCRN3, SCTR, SERPINH1, SLC16A3, SLC6A20, SNAPIN, SNX15, SRRM2, STAC, STIMATE, SYNE1, SYTL4, TBC1D1, TBC1D2, TBC1D7, TBK1, TECPR1, TENT5C, THEMIS2, TMC5, TMEM164, TNFSF9, TOMM34, TP63, TPM4, TRAM2, TSC2, TSPAN31, TTC33, TUBB1, UBE2Q1, UBQLN2, ULK1, UTP6, VCP, VNN1, WDR45, ZDHHC11, ZMIZ1, ZNF346, ZNF45, ZNF566, ZNF678

Column: 1476-4598-12-70-S6.xlsx-c2_all_v3_1_symbols_7ARACNE_FAe-Unnamed_457
Genes (171): ABLIM1, ACAT1, ACOT7, ADIPOQ, ADIRF, ADSS1, AIRIM, ALKBH7, AMER2, ANAPC5, ATG12, ATP5MC2, ATP6V1E1, BCL2, BORCS6, C3orf52, C6orf62, CALR, CCNE2, CD63, CDC25C, CDC6, CDON, CDR2L, CDT1, CEBPB, CELF3, CFAP47, CFAP92, CHEK1, CLEC7A, CLIC4, CLOCK, CLPB, CMTM7, CNN2, CRISPLD2, CSRP3, CYP11A1, DAD1, DCBLD1, DIPK2A, DOCK5, DOHH, ECI1, EEA1, EEPD1, EIF5A2, ENC1, ENPP1, ENTPD3, ERGIC1, EXOSC2, FBXL8, FGF4, FH, FOXO1, G0S2, GDE1, GNA14, GPHRB, GPR19, GRB10, GSS, H1-6, H2BC12L, H3-3B, HAUS6, HNRNPL, HSPA4L, HTATSF1, HTR3C, IL10RB, IL15RA, IL17D, IMPA1, INA, INHBA, INTS9, IRX4, ITGB5, KIF23, KLF5, KRT34, LAMC2, LASP1, LCAT, LPAR1, LSM2, LSS, MAMLD1, MEAF6, MED27, MID1IP1, MKX, MT-CO3, MTMR10, MYT1, NDP, NEDD4, NPNT, NPTX1, NPTXR, NR1H4, NUDT7, NUP85, OR10G4, OR52H1, PCDH7, PCGF2, PDLIM2, PDPN, PHOX2B, PIGL, PLEKHA3, PLK5, PLXNC1, POP7, PPM1B, PREPL, PRKN, PRSS23, PSAP, PTGS2, PTPN2, QKI, QPCT, RASSF8, RBM19, RILP, RND1, RPF1, RPL31, RPS27, RPS8, RUNX1, SAR1B, SDHD, SEC24B, SERPINA3, SH3BP2, SLC29A4, SLC44A3, SLC4A4, SMARCAD1, SORL1, SPN, ST14, SULF2, SVIL, SYNPO, TAF9, TAOK3, TAX1BP1, TCEAL1, TMEM168, TMEM200B, TRA2A, TRAF3IP3, TRIM44, TTC39C, TTF2, TUBB2B, TUG1, TXNIP, TYMP, UBE2E3, UBE4A, UBXN7, USB1, ZAP70

Column: 1476-4598-12-70-S6.xlsx-c2_all_v3_1_symbols_7ARACNE_FAe-Unnamed_458
Genes (168): ACKR3, ACP1, ACTG2, ADARB1, ALOXE3, ANAPC15, AP3M2, APBB2, ARID5B, ART3, ASAH1, ASF1A, ATP2B1, BBOX1, BCAR1, BLVRB, BOK, C6orf62, CACNA1H, CACYBP, CASK, CASP9, CD14, CD9, CHCHD6, CISD3, CMBL, CNOT4, CUEDC1, CXADR, CXorf58, CYP2D6, DENND2B, DGKZ, DHCR7, DPH5, DPYSL4, DUSP8, ECT2, EFHD2, ERG28, ERI3, ERO1B, EVX1, FBXW2, FNDC5, FRMD8, GRB2, GSK3A, H2AX, HACD3, HMG20A, HMGN2, HOXA5, HOXD13, IGFBP7, IRAK4, ITGB5, KCNN4, KLHL28, LAMB3, LGALS3BP, LIG3, LPXN, LYPD6, M6PR, MAD2L1, MAF, MAP2K3, MARCKSL1, MATCAP2, MATN2, ME1, MECP2, MED7, METTL8, MICU1, MRPS11, MSR1, MTMR1, MVP, MYB, MYBL2, MYOF, NAA30, NBAS, NDUFAF4, NF2, NFE2L2, NLGN4X, NOX4, NTN4, NUP133, NXT2, OARD1, OCA2, OCIAD2, OIT3, OR10G7, OR4N4, OR52N4, OSBPL8, PCMTD1, PGK1, PHACTR1, PHF7, PKN2, PLTP, PLXND1, POGLUT2, POLI, POLR2J, POLR2J3, PPAT, PPP1R12A, PPP4R3B, PRPF4, PRSS36, PSAP, PSMA6, PSMB9, PTK2B, PTPRC, PURA, PYCR3, RAI2, RALB, RAMP2, RARB, RASGRP2, RBL1, RBMS1, RFC5, RFXAP, ROPN1L, RPS27A, RRAS2, RSRC1, S100A1, SAMD1, SERTAD4, SFRP5, SH3BP5, SIVA1, SLC1A1, SLC36A4, SMARCE1, SNRPA1, SPSB3, SREBF2, ST6GALNAC4, ST8SIA2, STK3, TAF5L, TAX1BP3, TNFRSF12A, TRAT1, TTC7A, UBAP2, UBB, UBN1, UNG, VASN, WDR47, WNT5B, ZBTB18, ZNF302, ZNHIT1

Column: 1476-4598-12-70-S6.xlsx-c2_all_v3_1_symbols_7ARACNE_FAe-Unnamed_459
Genes (168): ABCA1, ACAA1, ACACB, ADA, ADAR, AKT1S1, ARL1, ATP6V1G1, ATRNL1, BAMBI, BBS4, BCAR1, BCL2, BCL3, BIN1, BLVRB, BMP1, BYSL, C1orf210, C6orf120, CACFD1, CANX, CAV3, CBR3, CBX1, CBX5, CCDC117, CD47, CEPT1, CHODL, CITED2, CLASRP, CLIC3, COMT, CPSF6, CRYZ, CTPS1, CYSTM1, DCAF11, DNAJB2, DNAJC9, DNAL1, E2F1, E2F3, ECM1, EHBP1, EIF2B4, EIF4G1, ETV6, EXTL1, FAM117B, FBXO9, FRS3, GAB1, GGPS1, GLIPR2, GNG2, GNPNAT1, GPX2, GSX1, GTPBP1, H1-0, H2AC18, HAT1, HERC5, HHIPL2, HIP1R, HLA-DRB1, HPCAL1, HTRA1, HUS1, IFITM1, IL15, INAVA, INSM1, JAZF1, KALRN, KCTD14, KIF20A, KIR2DL2, KPNB1, LANCL1, LDLR, LGALS8, LRRC42, LST1, LYRM2, MALT1, MAPK14, MBD2, MBOAT7, MPRIP, MRM2, MTM1, MUC1, MXD3, MYBBP1A, MYCN, NAP1L2, NDN, NDUFB8, NIT1, NKAPL, NOCT, NOP56, NR2F2, NT5C, OLR1, ONECUT1, OR4N5, OR52N5, OR8B3, OTOP1, PABPC1L2A, PAFAH1B1, PARPBP, PCBP2, PCDHB16, PCLAF, PDE9A, PIBF1, PKIA, PLD3, PLPP3, PLS3, PRG2, PRKAB2, PRKAR2B, PRMT6, PTGER1, PTPN6, PUS1, RESF1, RHBDL3, RPE65, RPL28, RPL36AL, RSPO1, RTN1, RTTN, S100A10, SDHA, SEC14L1, SFPQ, SIGLEC1, SOCS6, SPEF1, SPPL2B, TAGLN3, TAPT1, TMEM131L, TMEM158, TMEM184B, TMEM43, TOB2, TOP2B, TOR4A, TPSB2, TRAP1, TXNDC9, UBR5, UNKL, VEGFC, VGLL1, WBP11, WNT7A, WRN, ZNF641

Column: 1476-4598-12-70-S6.xlsx-c2_all_v3_1_symbols_7ARACNE_FAe-Unnamed_460
Genes (164): ABCF2, ACADSB, ACY1, AGT, AHNAK, AIPL1, ALDH2, ALDH7A1, ANAPC4, ANK3, ANKLE2, ANKMY2, ANPEP, APBA3, ARF3, ARPP19, ARRDC3, ASS1, ATP6V1H, ATXN2L, BAMBI, BAZ1A, BICD2, BIN1, C6orf132, CARD10, CARD11, CCT6B, CD24, CD4, CD48, CDKN1C, CETN3, CFAP91, CHRNA5, CIC, COX7B, CTSZ, CUL3, DDOST, DDX18, DHRS7, DHX30, DHX57, DLG3, DOCK9, ECPAS, EGLN1, EPS15, EXO1, EXOC5, EXOSC3, FAM120C, FAM163A, FBLN5, FBN3, FDPS, FGFBP1, FXYD6, GAD1, GAK, GGT5, GNG11, GRAMD2B, GSR, GTF3C6, HERPUD2, HNRNPDL, HOXD4, IL36RN, IRS1, JRK, KCNA7, KCND3, KCNQ3, KLHL5, LAMB1, LCE2B, LIN54, LPGAT1, MAFB, MAGEA1, MAK16, MANF, MB, MFSD12, MORF4L2, MS4A6A, MTHFR, MTMR6, MTUS2, NAA50, NAE1, NDUFA5, NEDD4, NKG7, NR1D2, NRP2, NUAK1, NUMB, OR52N2, OR8A1, OTUD4, OTUD5, PARD6B, PCYT1B, PEX7, PHF20L1, PHF21B, PIGO, PINK1, PKIA, PKIB, PLXNA2, POFUT4, POLL, PPAT, PPID, PPIL6, PPP1R12B, PPP1R18, PRKAR1A, PRPF4, PRSS16, PSMD11, PSRC1, PTPN14, PTPRN2, RABGAP1, RAPH1, RECK, RILP, RNMT, RRM2, RUNX2, SAP18, SAR1B, SDAD1, SEC24D, SEZ6L2, SHISA3, SHMT1, SLC25A25, SLC26A11, SLC9B1, SNX10, SPTAN1, TAF15, TENT4A, THSD4, TLE4, TMEM248, TNFAIP1, TNFAIP3, TULP4, USP11, WASHC3, WDR38, WDR82, WWC3, XPO1, ZBTB47, ZDHHC6, ZMYND8

Column: 1476-4598-12-70-S6.xlsx-c2_all_v3_1_symbols_7ARACNE_FAe-Unnamed_461
Genes (165): ACADSB, ACTB, ADAM10, ADAMTS7, ANXA2, API5, ARF1, ARHGAP5, ARHGEF37, ASB3, ATP5MC3, AURKB, BIRC5, BNIP3, BOLA2, C1D, CALU, CAPNS1, CCBE1, CCNE2, CD2AP, CD40, CDADC1, CDKN1C, CEP120, CEP152, CERK, CHIC2, CKAP2, CLIC5, CLN3, COL14A1, COL7A1, COX6A1, CXCL14, CXXC4, DCTN5, DHX35, DHX36, DNAAF1, DOHH, DST, EMILIN1, ERGIC3, ETFA, FAM110A, FAM120A, FAM53B, FLRT3, FOXG1, FREM2, GALNT6, GFRA2, GJB3, GLT8D2, GNA14, GOLGA2, GOLGA4, GPRC5B, GTF2F2, GTF3C3, H2AC6, HAUS4, HIF3A, HMGB1, IGF2BP3, IL6, IRX4, ITCH, ITPR2, KCNH1, KCTD20, KIAA0513, KIAA2013, KIF5A, KRT85, LGI1, LRP12, LUC7L2, LYAR, LYN, MAMDC2, MAN2B1, MED20, MPND, MSRB1, MTHFD2, NAA15, NANOS2, NDUFAB1, NDUFB8, NFIA, NME2, NOBOX, OIP5, ONECUT2, OR52E6, OR6C1, ORC3, P4HA1, PAQR7, PCYT1B, PDAP1, PEG3, PICALM, PITRM1, POLR2L, POT1, PPP1CB, PPP1R16B, PRRT3, PSAT1, PSMA2, PSMC3IP, PTPN13, PXMP4, RAP1GAP2, RARS1, RCE1, RFLNB, RHOBTB3, RNASEK, RPL11, RRP8, RTN4R, RUNX1, RYK, SCAMP3, SCARA3, SCN7A, SCN8A, SDC4, SEC31A, SF3B2, SIM1, SLC26A8, SLC32A1, SLC35A5, SLC38A2, SLC38A5, SLC66A1, SLC6A6, SNAP91, SOX9, SRRT, SSR3, ST3GAL4, STIM1, STT3A, SYT12, TAF15, TAGLN2, TBL1X, TGFB1I1, TNIP1, TOP2B, TPD52, TRIM75, TRIOBP, TSSK6, UBR5, USPL1, WDR5, WSCD1, YIPF5

Column: 1476-4598-12-70-S6.xlsx-c2_all_v3_1_symbols_7ARACNE_FAe-Unnamed_462
Genes (163): A2M, ACSL4, ACSL6, ACTN4, ACTR10, ALDH1B1, APOA2, APOLD1, ARHGAP5, ARIH2, ASPM, ATXN1L, B4GALT5, BTG2, CADM1, CALD1, CASK, CASP9, CD36, CD58, CD69, CDC25A, CDK5RAP2, CETN3, CFI, CLIP1, CLN8, CNKSR3, COL18A1, COL9A1, COMMD2, COPS7B, CUL3, CXCR2, CYLD, DAD1, DCXR, DDB1, DDX21, DPYSL3, EGR2, ENDOG, ENOX2, ESPL1, ETAA1, FBXO31, FCHSD2, GDI2, GNG12, GRN, H2BC15, H3C4, HPCAL1, HPS6, HTATSF1, ICAM1, IFITM3, IGF1, INSR, IRAK4, IRS2, JUN, KDM8, KIFAP3, KLHDC8A, KLHL9, LACTB, LANCL1, LARS1, LGALS1, LGALS3BP, LITAF, LONP2, LRR1, LXN, MAP2K1, MAP4K4, MARCKS, MATR3, MEAK7, METTL3, MPDZ, MRPL23, NEUROG1, NFKBIA, NFYB, NOP14, NUP155, OCEL1, OR4N2, OR52E8, OVOL1, PAX7, PDE3B, PKD1, PLPP1, PPIL2, PPP4R3B, PRCC, PREP, PRICKLE2, PRKACB, PRRX1, PTGR2, RAB3GAP2, RAPH1, REL, RFK, RFXANK, RIMBP3C, RPS6KA3, RSAD2, S100A2, SALL2, SAMM50, SCAMP1, SCRT1, SEC61G, SERPINH1, SF3B1, SLC2A3, SLC39A7, SLC7A8, SLCO4A1, SLPI, SPATC1, SPCS3, SSR4, STAM, SULF1, SUPV3L1, TAOK3, TBC1D24, TCEA1, TCEA2, TGFBR2, TGOLN2, TMEM114, TMEM154, TNFSF11, TNS3, TPCN2, TRADD, TRIM45, TRIP11, TRIP13, TUBG2, TUBGCP4, TXNRD1, UBASH3A, UBE2W, UBQLN2, UGT8, VCAN, VDAC2, VEZF1, VPS36, YAF2, YRDC, ZCCHC3, ZFP36, ZNF3, ZNF423

Column: 1476-4598-12-70-S6.xlsx-c2_all_v3_1_symbols_7ARACNE_FAe-Unnamed_463
Genes (162): ACYP1, ADAM33, ADCY2, ADRB2, AGPAT1, AKAP1, ALMS1, AP3M1, ARID1B, ARLN, ARMCX1, ATP1B1, ATP2B1, AVPI1, B3GALT2, B3GNT5, BIN2, C1orf54, C6orf62, CACNA2D2, CBY2, CCNA1, CD63, CDK2AP2, CDT1, CEND1, CEP55, CIMIP2A, CKLF, CLN3, COLGALT1, CRIPTO, CUL2, DAPK3, DBF4B, DCTN4, DDX17, DRAM1, DYNLT3, EFNA1, EIF3A, FGFR3, FNDC1, FRAS1, FUBP1, GALNT10, GALR2, GEMIN7, GIMAP1, GLYAT, GPX7, GSTA2, GSTM4, GTSE1, H2BC12L, HACE1, HEXIM1, HK1, HLA-E, HMGA1, HNRNPD, IFT38, IFTAP, IL6, IRX4, ISG20, JCAD, KCNJ11, KIF20A, KIFAP3, LCP2, LEPROTL1, LRRC3B, MALT1, MANF, MAPKAPK5, MAPT, MATN2, MDN1, MIDN, MINDY4, MOB4, MOSPD2, MPC1, MPHOSPH9, MROH6, MT1M, MTARC1, NAB1, NEURL1, NLRP3, NXPE4, OR4K2, OR52E4, OSTC, OTUD4, PAICS, PATL1, PCDH7, PDGFRL, PGS1, PHF13, PHTF2, PIGW, PKD2, PLA2G2F, PNISR, POLR2F, POLR3A, PPIH, PPP2R2A, PRKCA, PSMD14, PTOV1, RAB21, RASGRF1, RB1, RCHY1, RNF135, RPL18, RPS6KA2, S100A13, SGMS2, SH3D19, SKI, SLC41A2, SLC6A9, SLFN11, SLITRK3, SORCS3, SRGAP3, ST14, TAF15, TBX18, TF, TGIF2, TIGAR, TIPIN, TMED5, TMEM158, TMEM50B, TRAK1, TRIP13, TRPM2, TUB, UCK1, UQCRQ, USP14, USP15, VCP, VCPIP1, VDR, VEGFB, VPS4B, WDR17, WDR45, WSB1, ZC3H18, ZMYM2, ZNF136, ZNF250, ZNF76

Column: 1476-4598-12-70-S6.xlsx-c2_all_v3_1_symbols_7ARACNE_FAe-Unnamed_464
Genes (158): ADAM17, ADAP1, ADARB1, AGBL3, AKT3, AMOT, APOL2, ARL1, ATF2, ATF6, ATMIN, ATP2A2, ATP5MC2, B3GAT1, B4GALT4, BAALC, BCAM, BCKDHB, BNIP3, BUB1, CACNA2D1, CALR, CAMK2G, CASP2, CBS, CCL11, CCNDBP1, CD5, CDKN2C, CDX2, CEBPB, CERT1, CLK1, COL8A2, CUL1, CWF19L2, CYSLTR2, DAPL1, DENND5B, DIPK1A, DMD, DNAJC9, DNASE1L2, DNM1, DOCK4, EFNA3, EIF4G1, EPHX1, EVI2B, FARP1, FBXL8, FBXO36, FEM1C, FRAT2, FSTL3, FZD5, GABARAPL1, GAL, GDF15, GDI2, GIPC2, GLUD1, GMPS, GNA14, GPR137B, GPR161, GRB14, GRM6, GZMB, H4C3, HADH, HERC5, HHAT, HNRNPA1, IGFBP2, IL10RA, ILF3, IRAK1, ITGA4, ITM2B, ITPR2, KLF6, KREMEN2, KRT77, LAIR1, LIMCH1, MAPRE2, MAT2A, MB, MBNL1, MDFIC, MFAP1, MKRN1, MPC1, MRPL11, MT2A, MTF2, NDC80, NKX6-2, NMU, NUAK1, OR4K13, OR56A3, OSR2, OTOP2, OXSR1, PCSK5, PDLIM1, PHF3, PHLPP2, PKD2, PLA2G4A, PLCL2, PLEKHF2, PLPBP, PMM1, POLR3A, PRDM1, PREX2, PRXL2B, PSMA2, PSME2, PTBP2, PTGER4, PTP4A1, PTPN11, RAB8A, RAD1, RCN1, RGCC, RPS10, SCARA3, SCARB1, SDC2, SPARC, SRSF11, STK17B, STON2, TAF3, TMEM44, TMOD1, TPM3, TPPP, TRAF2, TRIAP1, TRIM3, TUBB6, TXNIP, UBQLN1, UBXN8, UNC50, VIPR1, VPS52, XIAP, ZC3H4, ZFYVE26, ZMPSTE24, ZNF92

Column: 1476-4598-12-70-S6.xlsx-c2_all_v3_1_symbols_7ARACNE_FAe-Unnamed_465
Genes (159): ABCF2, ACSL1, ADGRF5, APOBEC1, AR, ARL3, ARMH3, ASNS, ATF2, ATP1B3, BCAN, BIRC2, BIRC3, BMP4, CALM1, CCT4, CD55, CEACAM1, CHKA, CHRNB4, CLDN3, CMKLR1, CMSS1, CNPY2, CSGALNACT2, CTBP2, CTDSPL2, CTSV, DDX3X, DDX54, DNAAF9, DNAJC5B, DRD5, DTYMK, DUSP1, EIF2S1, ELAC2, ELL2, EMB, ETFDH, EXOSC5, FABP4, FAM171B, FAM43A, FBXL13, FGFR4, FKBP15, FMNL1, FOXP1, FXN, FXYD7, GAL3ST1, GALNT4, GLS, GNG11, GPCPD1, GPR83, GRHL1, GRK3, HAL, HCFC1, HIPK1, HIVEP2, HNRNPD, IAPP, IFI44L, IFNW1, IGFBP3, IL17RD, INTS9, KCTD13, KCTD20, KCTD9, KIF2B, KLRB1, KNSTRN, KXD1, LHFPL6, LIG1, LMNB1, LMNB2, LMX1B, LRIG2, LSR, MAN2A2, METRN, MFN2, MICAL2, MRPS30, MTF2, NAGS, NCF4, NDUFA5, NR4A3, NUCB2, NUP93, OR10A6, OR4K17, OS9, OSBPL7, PAX3, PEBP1, PHGDH, PIGO, PLIN3, PMP22, PNKP, PPP1R8, PSMA1, RAB40B, RASGEF1B, RAX, RPS6KB1, S100A4, SALL4, SBSPON, SERPINB2, SETD5, SF1, SFRP4, SLC23A2, SLC3A2, SMURF2, SMYD3, SNRPE, SPAG9, SPATC1, SPG7, SPRED1, SRSF10, SRSF11, STARD10, STK32B, STT3A, STX5, SYT17, TAF9B, TBC1D16, TEDC1, THRAP3, TIMCC, TLR7, TMX4, TNFSF13B, TOM1, TRIAP1, TSKU, TSN, TTC9C, TXLNA, UBE3A, USP2, WDR3, WDR45, WNK1, YY1, ZBTB18, ZNF503, ZRANB3

Column: 1476-4598-12-70-S6.xlsx-c2_all_v3_1_symbols_7ARACNE_FAe-Unnamed_466
Genes (160): ABCA1, ACOX1, AKR1C4, ARHGAP9, ARL14EP, ARL6IP4, ARMC6, ATIC, ATP13A3, ATP5MC1, ATP6AP1, ATXN1, B3GNT9, BAZ1B, CASP2, CCDC134, CDH23, CEBPD, CEMIP2, CHCHD2, CLCN4, CNTFR, CTNNA1, CX3CL1, DDX25, DNAJC16, DUS1L, DUSP1, DYRK1A, ECSIT, EED, EFCAB7, EIF3C, EIF4G1, EMILIN1, EREG, EXOC5, EXOSC7, FGF4, FKBP4, FNBP4, GAS1, GDF15, GNE, GNG12, GNL2, HCAR3, HDDC2, HGF, HPGD, HSPA5, IFTAP, IGSF5, INSM1, IRS1, ITGAL, JADE1, JRK, KIF11, KIF4A, KRR1, KRT23, KRT34, KTN1, LIAS, LOX, LSM3, MACF1, MACO1, MATK, MCC, MCF2L, MDFI, MEF2D, MET, MMP2, MOB2, MSN, NDC80, NEDD4L, NEUROG3, NMT2, NPTN, NPY, NRCAM, NRDC, NUDT21, OR4N5, OR4X1, OTUD3, PAPOLA, PAXIP1, PCCA, PDCD1, PDE4DIP, PDK3, PDSS1, PIAS2, PIK3C3, PIP, PLEKHH1, POP1, POU4F3, POU5F1B, PPP3CC, PPP4R2, PRSS1, PTTG1, PWP1, RAB2A, RET, RIBC1, RPS18, RUVBL2, S100A2, SCMH1, SCN1B, SEC14L2, SELENOI, SELPLG, SERINC3, SFPQ, SFXN4, SIRT3, SIX4, SLC12A4, SLC14A1, SLC22A4, SLC41A1, SLITRK1, SMAD5, SPESP1, SPRR1A, SPTBN2, SPTLC2, SSX2IP, STARD3NL, SUPT16H, SUSD6, TCF21, TIMM17A, TIMP4, TMEM150C, TNFAIP2, TP53AIP1, TPST1, TRAPPC4, TRIB2, TRIL, TRIM63, TYROBP, UBA52, UGP2, UQCRC1, UQCRFS1, VAPB, WDR1, ZC2HC1A, ZNF84, ZSWIM1

Column: 1476-4598-12-70-S6.xlsx-c2_all_v3_1_symbols_7ARACNE_FAe-Unnamed_467
Genes (158): ACADVL, ADORA3, AGO4, ALAS1, ALDOA, ANGPTL6, ARL2, ART3, ATP23, BASP1, BCAM, BCORL1, BCS1L, C1RL, CAPN7, CBX8, CCL5, CDC20, CDC42, CEBPD, CLCN3, CTBS, CXCL10, CXCL16, CYB5R1, CYBB, DCAF4, DHRS11, DSC3, E2F8, EDN1, EEF1D, EEF2K, EIF2S1, ENDOG, ENTPD4, EPN3, ERAP1, ERH, FADS2, FILIP1L, FKBP14, FOXP1, FREM2, GABRG1, GGTA1, GJA1, GLMN, GTF3C2, H2AZ2, HDAC7, HIPK1, HPS1, IFNGR2, IVNS1ABP, KDM6A, LAMC1, LHFPL2, LIPA, LMNB1, LRRC59, LSM1, LSM2, MACF1, MAL2, MAP4, MAT2A, METTL5, MIOX, MOG, MRPL39, MRPS28, MRTO4, MSMO1, MTM1, MYC, MYCBP2, MYRIP, NDRG2, NDUFAB1, NELL2, NMB, NOLC1, OASL, OR11G2, OR5D13, OSGEPL1, PAF1, PARM1, PCBP4, PDXK, PFN2, PKMYT1, PLXNA1, PPP1CC, PRIMPOL, PRSS3, PTBP3, PTPRJ, QSOX1, RABGAP1, RAPGEF5, RBM17, RCBTB1, RDM1, RFC4, RICTOR, RPRM, SACS, SAE1, SAMD10, SFXN1, SH3RF3, SHOX2, SIGLEC5, SKP1, SLC19A1, SLC40A1, SLC44A1, SNRNP40, SORBS1, SPRING1, SPSB2, SRD5A2, SRPK2, SRPRB, STK26, STXBP5L, SYPL1, TAB2, TCAF1, TCAP, TCOF1, TECR, THY1, TKT, TLE3, TLR8, TMEM108, TP63, TPCN2, TRAT1, TSR1, TSSK1B, TTF2, TUBA1C, TUBA3D, UBA7, UBE2W, USP10, USP48, UTRN, WDR77, XIAP, ZBTB6, ZC3H12C, ZFYVE1, ZSWIM7

Column: 1476-4598-12-70-S6.xlsx-c2_all_v3_1_symbols_7ARACNE_FAe-Unnamed_468
Genes (157): AATF, ABHD14A, ACBD3, ALDH3A2, ALG10, AMPD3, APEH, AQP3, ATP5PF, BAZ1B, BMERB1, C11orf91, C19orf44, C7orf25, CALR, CASZ1, CBLB, CCNDBP1, CCT2, CDC25A, CDC7, CDCA7L, CDK4, CEACAM6, CENPN, CFAP69, CITED4, CLU, COP1, COPS7A, CPA5, CPNE7, CREB3L2, CRLF1, CRYBA2, CYFIP2, DEAF1, DENND5A, DHRS7, DHX36, DKKL1, DNAJC22, EGR3, EPHA2, EPHB6, FIP1L1, FLT1, GJB3, GLRX, GLS, GSS, GSTT1, HAUS8, HDHD2, HID1, HIVEP2, HMGXB3, HNRNPR, HOXC4, HSPBAP1, HTN1, IARS1, IER5L, IL1R1, KCNIP2, KRT83, LAMC1, LARP4B, LEPR, LIMD2, LYPD1, MAPK10, MCM3, MDFI, MGAT4A, MKRN1, MOAP1, MPG, MRPL19, MTAP, MTPAP, NAP1L2, NDRG1, NDUFB5, NOTCH4, NR1D1, NT5DC3, NUDT14, OGN, OR5AU1, OR5D16, ORAI1, P2RY10, PDCD1, PEPD, PGD, PGPEP1, PGRMC1, PIF1, PLCB4, PLEC, PLPP2, PPM1A, PRRC2C, PSCA, PSMB8, PTBP3, PTP4A3, RAB27A, RAB44, RABEPK, RACGAP1, RASGRF2, RASSF3, RBMS1, RCCD1, RCN2, RFC3, RHO, RIDA, RIN3, ROPN1L, RRM1, S100A13, SAC3D1, SAXO2, SCAF1, SERBP1, SERINC3, SERPINB2, SFRP2, SHCBP1L, SHOC2, SLC25A36, SLC2A10, SLC43A1, SLC61A1, SLC6A11, SMG7, SRGN, ST7, TAF5L, TENT5A, TESC, TFAP2E, TIGD2, TIMP2, TNPO3, TPSB2, TSTD2, XRCC5, ZFP36L2, ZMIZ2, ZMYND8, ZNF207, ZNF518A, ZSWIM5

Column: 1476-4598-12-70-S6.xlsx-c2_all_v3_1_symbols_7ARACNE_FAe-Unnamed_469
Genes (154): ABHD14A, ACAP1, ACTA1, ALG2, AMER2, ANAPC5, APOLD1, AR, ARF3, ARMC6, BACH1, BCAP29, BGN, BTBD1, CACNA2D2, CACNG4, CAPN15, CCDC102B, CCDC134, CCDC137, CD47, CD83, CDK14, CEP95, CFLAR, CHML, CILK1, CKAP5, CLOCK, CLSPN, CNN3, COG5, CRB3, CXCL2, CXCR5, CYP46A1, EIF4EBP2, ENOSF1, EPHA5, FASTKD4, FBXL14, FBXO21, FBXO45, FECH, FKBP5, FLOT1, FOXP1, GALK1, GNA13, GNB3, GRINA, HPRT1, HSPA8, IFI16, IFT25, IRAK1, IRF2BP2, ITGAE, ITPRIP, IVL, JAG2, KCTD9, KHNYN, KIFC3, KLHL8, KTN1, LAMB3, LRRC28, LRWD1, MAP3K8, MAPKAPK3, MGARP, MGAT5, MLPH, MOB1A, MPZL1, MRPL23, MSX1, NAP1L1, NEK3, NEMP1, NKTR, NNT, NUP160, OAS2, OLIG2, OR4M2, OR5W2, OSTM1, PCLAF, PCSK5, PDP1, PIK3R3, PIP5K1B, PLAU, PLBD1, PLCH2, PNN, POLR2I, PPA2, PPP1R12B, PPP1R14B, PRPS2, PSD2, PSMC6, PTPN14, RAB1A, RACK1, RASD1, RBPMS, RGS17, RHPN2, RMDN1, RMND5A, RNF103, RPS28, RPS3A, RRP9, RXRA, SARAF, SEMA4A, SGPP2, SLC25A43, SMAD5, SMIM43, SOX11, SP3, SRSF6, SSR1, STAG1, STAU1, STK39, STT3A, SYCE2, TANC1, TGDS, TK1, TNFSF14, TNNT2, TRAF5, TSC22D3, TTC34, UBE2D2, UBE2N, UBTF, UPP1, UROD, USP19, VCAM1, VGLL2, VPS8, WFDC1, YTHDC1, YWHAH

Column: 1476-4598-12-70-S6.xlsx-c2_all_v3_1_symbols_7ARACNE_FAe-Unnamed_470
Genes (155): ABCA3, ACACA, ANAPC7, AP3B1, ARFGAP2, ARHGAP27, ARMCX3, ATG7, ATP11B, ATP1A1, ATP5F1C, ATP8B2, BATF, BCHE, BOP1, CCDC28B, CD74, CD83, CDH16, CEP20, CES3, CHAC1, CHRNB1, CLIC1, CLK1, CNIH4, CNOT1, CORO1A, COTL1, COX7A2, CRCT1, CSGALNACT2, CTSS, CUL7, CXADR, CYC1, CYP4F11, DAPK1, DDX60, DGCR2, DHX9, DLST, DUSP4, E2F3, ECEL1, EDN1, EIF4H, EIF5, ELK3, ERCC5, ERP29, F2R, FAABTP, FAM162A, FAM86B1, FERMT3, FGFR1, FOXN3, FOXO3, FTSJ1, GADD45G, GJB5, GOLPH3, GSTP1, H3C11, HASPIN, HCFC2, HOXA9, HP, ID2, IER3, IGSF5, IKBKG, INTS1, IRF7, ITGBL1, KIZ, KSR2, LBX1, LPIN1, LY86, MAN2A1, MAP3K1, MCOLN2, MED23, MKI67, MSANTD3, MTMR1, MYH4, MYSM1, NCOR1, NDFIP1, NDUFA9, NEDD4, NEIL3, NOP16, NPR1, NUSAP1, OCIAD2, OR4F6, OR8H2, PAN3, PATZ1, PAX6, PCDH9, PDXDC1, PERP, PIGM, PIPOX, PITPNA, PLEKHS1, PLIN5, PLPP3, PLSCR1, POC1A, PORCN, PPDPF, PPM1A, PPM1B, PPTC7, PRKRA, PSAT1, RHOBTB1, RHOV, RPP14, RSPH9, RUBCNL, SAYSD1, SFXN4, SGCA, SHMT2, SIAH2, SIRAL1, SLC22A3, SLC25A12, SLC30A7, SNRNP70, SOX9, SP100, SPRED2, SRP14, ST3GAL1, STAMBPL1, SUSD6, SVIP, TM2D1, TMEM254, TNC, TNFRSF21, TOP2A, TSPAN2, TUFM, VAMP2, XRN1, ZNF91

Column: 1476-4598-12-70-S6.xlsx-c2_all_v3_1_symbols_7ARACNE_FAe-Unnamed_471
Genes (156): ACTN4, ADIPOR2, AGTR2, AHSG, AIMP2, AKIRIN2, ANK1, APEX1, APOOL, AREL1, ATG9A, ATP2C1, AVPR1A, BACH1, BCOR, C8orf34, C8orf74, CA9, CALB1, CAMK2G, CBR3, CCDC77, CCNC, CELF4, CFAP119, CNN3, CRABP2, CRISPLD2, CTPS1, DCBLD2, DDAH1, DDX23, DGUOK, DHH, DLK1, DNASE1L1, DNM1L, DYNLT3, EHD3, EIF3A, EIF5A, EIF6, ENTPD4, ERLIN1, ESS2, EXTL3, FAM216A, FAM53B, FBLN1, FDFT1, FKBP8, FTSJ1, GATA6, GMFB, GREB1L, GRM2, H3C10, HGH1, HIBADH, HLTF, HUWE1, IER5L, IFITM1, INTS10, IPO8, KLB, KLHL1, KRT81, LAP3, LARP4B, LEPR, LPIN1, LRP8, LTB, LYNX1, MAF1, MCM7, METTL13, MID2, MTF2, MYO5B, NABP1, NASP, NATD1, NBN, NCOR2, NDUFB11, NECAP2, NECTIN3, NEFL, NKX2-3, NT5DC2, NT5E, NUP37, OLFM1, OR4F15, OR8H3, P2RX7, PACRGL, PEF1, PEX6, PFKFB3, PGK1, PHF10, PIGL, PJA2, PKP2, PLXNC1, PNO1, PODN, POGLUT2, POLG, PPP4R2, PPP6R3, PRKAR1A, PRUNE1, PSMB2, PTPN22, QSOX2, RABGAP1L, RAP2C, RIN2, RNF138, RNF19A, RO60, RPL27, RPP21, RPS25, RPS4X, RTN2, SERPINF1, SERTM1, SGTA, SHMT2, SLC6A4, SLC71A2, SNAI2, SNRPE, SPPL3, SRGN, ST8SIA4, STAU1, SYNGR3, TAF7, TBC1D30, TFAP2E, TGDS, TIPARP, TMEM158, TOP2B, TP53BP1, WDR12, WNT3A, ZC3HAV1, ZFP82, ZMYND11

Column: 1476-4598-12-70-S6.xlsx-c2_all_v3_1_symbols_7ARACNE_FAe-Unnamed_472
Genes (155): ABCG1, ABL2, ACTG2, ADPRH, AGPAT1, AMOTL1, ANKMY2, ANTKMT, ANXA4, APEX1, ARHGEF25, ASPG, ATXN10, BBOX1, C12orf57, C1QL1, CALD1, CCDC88A, CD69, CDC7, CDCA2, CEACAM5, CENPW, CLIP1, CLN8, COL12A1, COL16A1, COL6A2, COMMD7, CPSF3, CTAG2, CYBRD1, CYRIA, DNAH14, DNAI1, DUSP22, DUSP6, EBF3, EEF1D, EGFR, EGR1, EHD2, EIF2B1, EIF3B, EMB, ENC1, ERCC6L, FABP3, FAM120AOS, FILIP1L, FKBPL, GART, GID8, GPD2, GSTA3, HJURP, HMGN2, HMGN5, HOXA11, HOXA5, ID2, IFIT5, IP6K2, IVNS1ABP, KANK2, KAZN, KIF20B, KRT27, LCOR, LCP2, LRRTM1, LYRM9, MAP2K3, MARCKSL1, MBOAT1, MED13L, MESP1, MRPL40, MRPS16, MTURN, MTX1, MUC20, NDUFC2, NISCH, NOCT, NRN1L, NUDT1, NUDT13, OCA2, OR10K1, OR5T3, PABPC3, PAK3, PAM, PCDH9, PDX1, PFDN4, PHF5A, PKMYT1, POLR2L, PPP4R2, PRKACB, PSAP, PSG4, PSME1, PXDN, RAB2B, RAD17, RAD54L, RBMY1A1, RDH16, RIPK4, RPGRIP1L, RPS6KB1, RYR1, S100B, SART3, SCRN1, SDR16C5, SEH1L, SERINC2, SFRP1, SH3D19, SLC31A1, SLIRP, SLITRK6, SNRPG, SOCS1, SRSF5, STRA6, SV2B, TAX1BP1, TBC1D13, TCF7L1, TGFBR1, THYN1, TMED7, TMEM216, TMEM71, TNIP1, TOM1, TOMM34, TOMM70, TOR1B, TRAF3IP3, TRIM2, TSEN2, TSKU, VCAM1, VCL, VNN2, WDR54, ZBP1, ZNF629, ZNF875

Column: 1476-4598-12-70-S6.xlsx-c2_all_v3_1_symbols_7ARACNE_FAe-Unnamed_473
Genes (153): ABCA3, ABCC4, ABHD12, ABHD4, ACADM, ACTN4, AHCTF1, ALCAM, ANKRD37, ARHGAP5, ARHGEF28, ASPM, ATAD5, AUH, BAALC, BMAL1, BTN2A1, CALM1, CCHCR1, CD14, CDH5, CDH6, CDKN1C, CENPQ, CHD4, CHST4, CIRBP, CNBP, CNKSR3, COL4A2, COX7A2L, CSTF3, CYP4B1, DCAF13, DLL3, DNAJB1, DNAJB14, DYNLL1, EIF3C, ELFN2, EPB41, EZH2, FABP2, FABP4, FBXO32, FBXO45, FGF1, FKBP5, GALNT17, GIPC1, GOLGA7B, GPR137B, H2AC12, HAND2, HDAC9, HOXD8, HRK, HSPA4, INHBA, INHBE, IRGM, JRKL, KDELR2, KIAA1191, KLHL5, LAMB3, LINS1, LMOD1, LPAR1, LPIN2, LRRC8C, LTV1, MAD2L1, MAN2A1, MAPT, MATN2, MBNL2, MCFD2, MCOLN2, MED17, MELK, MICB, MORN2, MRM3, MRPS14, MTHFD2, MTURN, NDUFA3, NDUFS2, NGFR, NLK, NR2F2, NRAP, OPTN, OR51M1, OR5T1, OR7G2, OSMR, OTOP3, PAIP1, PAWR, PCGF2, PDE8A, PDGFC, PLAAT3, PLCB4, PLEKHG4, PLSCR4, POLR1C, POLR2E, PRMT3, PRSS16, PSMD2, PTGS2, PTN, RAD51, RASAL1, RETN, RHOH, RNF19A, RNMT, SATB1, SCN1B, SFMBT2, SGSH, SH3YL1, SLC25A33, SLC38A2, SLC67A2, SNRK, SRPRA, SRY, SSBP1, STAB2, STYX, TACC2, TCEA3, TCIM, TCL1A, TIMM17A, TMEM109, TOX2, TPRKB, TRIL, TTYH1, TUBGCP4, UBE2J1, VPS37B, VSIG10, WAPL, YIPF5, ZCCHC14, ZNF746

Column: 1476-4598-12-70-S6.xlsx-c2_all_v3_1_symbols_7ARACNE_FAe-Unnamed_474
Genes (153): AASS, ABLIM1, ALDH3B2, ANXA2, AP3M1, APOLD1, ARF3, ARHGAP1, ARHGAP20, ARID5B, ARRDC3, ASNSD1, ATP5MG, ATP6V1E1, AVPR1A, B3GAT3, BAX, BMS1, BSG, CAP2, CAV2, CBL, CBX2, CCDC13, CCDC30, CCN2, CD38, CDK1, CHEK1, CHMP2A, CHST14, CLCN6, CMPK2, CNOT6L, COA3, COA4, COL7A1, COPA, CYCS, DBT, DEFB1, DHRS11, DIAPH3, DRAM2, DTNB, DYNLT3, EFNB1, EGR3, EIF3D, EPHA7, ETF1, EVL, FAM111B, FARP1, FBXO4, FERMT2, FGFBP1, FTH1, GFI1B, GLB1L2, GLIS3, GNAQ, H2AC16, H2BC3, HEATR5A, HMGCS1, HOMER2, HSPA1B, IGF2BP2, IGSF3, INHBB, IRX2, ISLR2, ITPKA, ITSN2, KCND3, KIF21A, KIF9, KLB, KRIT1, KRTCAP2, LIMD1, LMTK1, MACIR, MACROH2A1, MAGEA4, MANBA, METTL21C, MFHAS1, MICAL2, MINPP1, MLPH, MLYCD, MMRN2, MNAT1, MPHOSPH9, NDUFAB1, NDUFB6, NFKB2, NIPA1, NKX2-8, NNMT, OR7G3, OR8K1, P2RX5, PAWR, PBX3, PCF11, PFDN4, PFKFB3, PGM2L1, POLR3C, POP1, PPTC7, PRKCQ, PRSS22, PSMA5, PTPDC1, PYCR2, RAD1, RAMP3, RBMS2, RBMS3, RGS20, RNF41, S1PR1, SAFB2, SCG5, SERPINE1, SGO2, SH2B3, SHOX2, SLC10A2, SLC2A12, SLC7A1, SRSF1, SYBU, TAFA4, TAGLN, TBC1D3G, TC2N, TCF15, TGS1, TIMCC, TMEM88, TPSB2, TRIM47, TXN2, UBA7, UFC1, UTRN, VASP, VAV2

Column: 1476-4598-12-70-S6.xlsx-c2_all_v3_1_symbols_7ARACNE_FAe-Unnamed_475
Genes (157): ABCE1, ACOX1, ACTR3, ADAMTSL5, ANAPC11, ANP32E, AP4M1, ASTN1, ATP6V0B, AURKB, BTBD9, C5, CANT1, CBLB, CD46, CD81, CDK19, CEP44, CLEC7A, COL22A1, CPOX, CRKL, CRYL1, CSF3, DDI2, DHRS7, DKK1, DLD, DNAAF9, DUSP10, E2F3, EIF3F, EMP1, ENDOD1, EXT1, F2RL1, FBP1, FGR, FOCAD, FRAT2, FSD1L, FUCA1, FXYD2, GGH, GHDC, GINS2, GMFB, GNB1L, GOLM2, GSTA1, H4C3, HBB, HIPK3, HNRNPA0, HOOK2, HSP90AA1, HTR2B, ICAM5, INTS5, ITGA2, KIF2A, KLF6, KNG1, KRT23, LIN52, LNX1, LUC7L3, LYZ, MAMLD1, MAP3K1, MAP4K4, MARCHF3, MDM2, MELK, MIDN, MPP1, MSH4, MTFR2, MYF6, N4BP2L1, NDUFAF6, NET1, NGF, NIPAL3, NKTR, NKX2-2, NRROS, NUDT1, NUF2, NXF2, OARD1, OBI1, OR5M9, OR7A10, PDE4B, PDK4, PDXK, PEAR1, PKD1, PLPP1, PLTP, POLR1C, PRR4, PSMB5, PTDSS1, PTTG1, PUM1, PWP1, RAB13, RAB20, RAB42, RAB6B, RAF1, RASD2, RAVER2, RGS1, RPL22L1, SCGN, SERPINE2, SFXN2, SGCG, SHMT2, SLC1A5, SLC25A38, SNTB2, SOSTDC1, SRP14, SRSF11, STARD4, STK26, STX2, TAP1, TAPBP, TBC1D1, TFAP2D, TIAM1, TM2D2, TM7SF3, TMEFF2, TNNI1, TRAFD1, TRIP4, UBFD1, UNG, USP16, VCL, VIPR2, WDR37, WDR82, WEE1, WNT9A, ZFP36L1, ZFP36L2, ZFYVE28, ZHX3, ZNF397, ZYX
